Paper: PMC5325354 (part 1 of 2)
Source: Rummagene, which extracts columns of genes from supplementary tables. Genes are given as human symbols even where the study used another organism, and not in the table's order.

Column: oncotarget-07-63166-s008.xls-regression_vs_normal_up-Unnamed_17
Caption: mRNAs (36.35%, Supplementary Table S5), 50 miRNAs (2.45%, Supplementary Table S6), 3,082 LncRNAs (50.73%, **Supplementary Table S7**)
Genes (585): ALG3, RSRC1, ZCCHC7, EIF3L, ZMAT1, LIMS3, HOXC11, GBE1, CCT4, SIAE, PDZD2, CTNNA2, HOXD13, XKR4, AK4, GGT7, DTX2, IFI6, ST6GALNAC6, ADA2, FAM156B, ZNHIT1, COMMD6, SNX8, RPS15A, PLXNA2, SPI1, TSPY4, PCCA, LRRC8C, PDE4DIP, ABL2, CHD8, FBXO11, ZFP91, UHMK1, SOX2, SMN1, NDST3, IQSEC2, MCF2, HOXB6, BORCS8-MEF2B, RCAN1, MYH10, RALY, SYNDIG1, INTS2, ST6GALNAC3, HSF2BP, ZIC4, SDK2, SLC32A1, FER1L5, FNDC3A, JMJD1C, UNKL, ADRA1B, GJA9, RAB3B, TOM1L1, RPS20, PTPRT, CDIPT, SECISBP2L, MNX1, PTPRS, TFIP11, NR1D1, PDIA3, EIF2B3, RBM39, TMEM41B, TBCA, EOLA2, ABHD11, ANKRD44, RGPD2, ZNF44, MRPL20, DHDDS, UGT1A8, PIGK, TSNAX, UGT1A10, LRRC37A2, ZNF106, EHMT2, SCCPDH, IGLL5, UGT1A7, CLK3, TSPY3, VTI1A, GAD1, UNC5C, IARS2, AIMP2, CCDC74A, SYTL4, SPTBN5, DCAF4, SERHL2, TMEM44, LARS1, GATAD2B, STXBP4, TMCC2, RDX, EHBP1, PITPNA, ZNF81, COLEC11, RABGAP1L, ECSIT, HOXC10, POMZP3, ZNF829, POTEF, STK3, MDM4, ARMC9, ZNF532, PPARA, GPAT2, SYN2, PPP1R12B, ADAMTS2, FCHSD2, HOXD1, CFAP95, ILRUN, CFLAR, MAT2A, TNFAIP6, DYNLL2, ADGRV1, WDR47, NEK7, KCNQ3, LMO3, ZNF318, KIF19, HID1, RPSA, EEIG1, SCP2D1, GOLGA3, COX11, PSMD7, CCND3, SACS, SERF1B, NDUFB11, TNPO3, RPL29, GRAMD2B, DUSP4, HAUS7, PLPP1, HBA2, GHRL, ADPGK, WASHC1, VIM, IL17RD, PIK3R3, ABHD14B, MCCC1, ME1, PDP2, TMX2, CELF4, KIF13A, MUC12, SIPA1L3, HNRNPU, PPM1H, POLR1E, ADAMTS16, NFIC, TPT1, IGFBP7, TMEM62, AKR1C1, NOL10, TP53TG3B, KCNJ4, SMN2, NR2F1, RRAGC, RIMBP2, DNAH17, SEMA4D, HIF1A, SPATA17, BRPF3, RGPD1, ECE2, KDM2A, ANAPC13, TAX1BP3, DACH2, FANCC, CASTOR2, PHF3, HOXA13, TEX261, TBC1D5, NUFIP2, DNPEP, ZBTB37, HAUS3, GABPB1, GSTM4, FAM114A1, C12orf56, CXorf66, HAPLN4, GPC3, SBDS, ASCC3, UBE3A, LTBP1, HPSE2, C12orf43, PRRC2C, NBPF9, TIMCC, ZNF236, CWH43, GNPTG, NHLRC2, DTL, PPOX, GJB3, ALS2, SLC2A7, ATXN1, CA6, TSBP1, MRGPRG, DRC8, TATDN2, NPHP1, SLC1A5, ZSWIM6, FRMPD4, RARRES1, LUZP1, GTF3C3, KPNA4, STIM1, LHPP, CRIPT, H2AZ2, SAPCD2, C16orf90, DISC1, URI1, SHANK2, TFDP2, GNAS, CDRT4, TRNAU1AP, DNAJB1, NLK, TBC1D22A, CLASP2, DLG1, CHCHD5, LDLRAD3, STAM2, CERKL, CAP2, DNASE1L1, SLC15A4, FYRD1, THRA, HOXC6, FAM185A, PACSIN1, TSPAN9, ZNF90, RBM10, SPTBN1, H1-10, RUNX1, KLHDC10, CASK, CEP295, AASDH, ACY1, DESI2, CPE, FAM186B, HSPA4L, DMXL1, ZNF544, AGPS, H2AC19, MBNL2, LNPEP, MPND, TRPC7, RABL3, THAP7, MTX1, H2AC18, CCDC90B, AK1, SLIT1, DUSP7, BASP1, PPP2R2A, CRAT, INKA2, MFAP3, XCR1, RPS9, DPM2, CCNL2, ATP11C, ADAP2, IRF2BPL, GLG1, ASAP2, ADIPOQ, RPL21, ST6GALNAC4, SLC24A2, DDX3X, VWA8, PRKCZ, FCMR, ARAP1, BORCS8, RPS2, NME2, TMC1, SMOC1, SRSF11, HNRNPA1, SEC24C, SIAH1, CEBPZ, RPS10, PMS2, CORIN, PJA2, NME1-NME2, PGM5, AKR1C2, PDE4D, TIGAR, FKBP5, PHKA1, LYPD6B, FBXL18, MAPRE2, ELK4, POLA1, PCBD2, IGF2, SGCA, ARL17A, WDTC1, DGKI, PARP3, FARS2, CPSF4, MACC1, DNM3, CFAP61, IL20RB, ZDHHC9, STMN1, CTSK, PKP2, CBX5, KMT2E, TRMT61A, TNRC6A, SEMA6A, SDK1, UGT1A6, PARD3, AAGAB, SMARCAL1, CHIC1, CNTF, PIKFYVE, KIF24, TASP1, DDX5, STAG2, PDE11A, RABGAP1, KDM5C, FOXD1, SNRPN, ATP1A1, RBBP9, AKT3, ERAP1, SPDEF, LAMA3, AFAP1L1, KCNQ1, LONP2, UBXN7, TMEM184B, CCSER2, SVIL, AKR1C3, F9, FGF14, MEI1, TVP23C-CDRT4, POC1A, SERF1A, BGN, ATP5MF-PTCD1, EPS15L1, PGM3, ENO1, RABL2A, KICS2, RRP9, TSPY1, FER, MICU2, RHBDL2, SRSF6, FAM222B, GPR157, WDFY3, PIP5KL1, FAR1, RORA, BABAM2, TAOK1, ZNF431, PDIA5, DIP2C, CAMTA1, SARDH, CCAR2, SET, DOP1A, MAGI1, TMEM51, ZNF385D, GLDC, CHD6, SCOC, TNPO1, USP21, TNXB, BRCA1, UGT1A9, ABLIM3, BCOR, PAX2, SPIDR, AGAP9, INPP5K, HERPUD2, TUBA4A, KIZ, SOX21, IL6ST, ZEB2, HOXC4, TMPRSS6, CNTROB, ZNF341, WNK3, PSMD5, SUMO1, BORCS6, ADAM33, CCDC50, TP73, FAM156A, CDK11B, ZFHX3, MEF2B, SRP9, DACH1, EDA, SNIP1, LPXN, SETD7, KIF11, LEPROTL1, CCDC74B, ALAS1, TP53TG3, ERGIC3, CENPF, TRAPPC1, UGT1A5, ZNF141, LRRC8B, ERAP2, VWA5B2, UBAP1, SLC39A14, CHKB, RPL10, ENG, CAB39, KCNAB1, TAF1, SPTLC1, RNF11, PTPRG, CCDC22, RABL2B, RGL2, DESI1, TRABD2A, TLR9, MYCBP, IRAK3, ZNF8, MATN1, POT1, PTPRD, EEF1G, BANK1, CPT1B, MELTF, PCNP, ATP6V0A2, GALNT15, RPS10-NUDT3, AHCYL2, CCNT2, SERPINE1, POLQ, COL26A1, GPR62, PCBP4, RERE, CIRBP, NUDCD3, UGT1A4, BTBD10, RGS7, WHR1, LPP, RFXANK, ACMSD, CCN4, UCHL5, RAB11FIP5, LIMS1, CEP63, ADAM12, TRIM3, SAT1, ZC3H11A, KATNAL1, LEPR, SMARCA5, GLIS2, HOXB5, XRRA1, RBM15, CNNM3, MAPKAPK5, SLC4A5, PURA, CSMD3, PRRT3, CDC42BPA, PARG, SND1, ABHD14A, SLC2A5, MCMDC2, ZNFX1, TXNRD2

Column: oncotarget-07-63166-s008.xls-regression_vs_normal_down-Unnamed_17
Caption: mRNAs (36.35%, Supplementary Table S5), 50 miRNAs (2.45%, Supplementary Table S6), 3,082 LncRNAs (50.73%, **Supplementary Table S7**)
Genes (216): IGFN1, CMIP, FANK1, SPPL2C, RALGPS2, POLR2J3, ZNF775, PTER, NUP58, FAR2, CERKL, ZC3H6, ZNF608, TM6SF2, BCAP31, SRGAP1, KPNA4, HOXD8, RNF185, MTFR1L, HIVEP2, NCAPD2, SH3GL2, ZNF841, KDR, ANKRD13D, ATP7B, PDE6B, ECE1, GRK6, CYP21A2, EMC3, DHTKD1, GPR17, NRXN3, LHX1, EMP1, DNAJC27, PTDSS2, PUM3, ACAA2, RAI14, ATP10D, CEP295, ST7, ZBTB7C, SCMH1, SHROOM2, VHL, DNAJC3, CNOT2, PROSER2, FAM151B, SAP30L, NT5DC1, RHOBTB2, ADAMTS16, CWC22, ARMC2, KRTAP4-6, TPST2, IFT46, FAT3, TNXB, AGAP2, HRG, SH3GLB1, ZZEF1, LIAT1, HEATR9, PARD3, MYBPH, MAPT, GTSE1, POLA1, SEC24D, CHI3L1, EYA4, RASA4, GLB1, FETUB, SNCA, DPH5, ADORA1, MET, BCR, RPL34, HOXB5, FMOD, CEP170, HAND2, ATG16L1, FBXO39, SLC37A3, SLC2A14, EFHC1, CENATAC, FLRT2, UBAP1, SIGLEC7, JAM3, SYNPO2, EPHA4, RMP64, SMIM14, TM2D2, ZNF668, GKAP1, NAV2, KIF24, NELFCD, HDAC4, COL21A1, RAB3B, SCARF1, RAB11FIP4, NCOR1, PRKG2, CHIT1, HNRNPH1, PRR7, FOCAD, ASB13, TNFRSF10A, FBRS, POP4, NRF1, FAM13A, CYB5D2, STAG2, SETD9, ACBD6, ZNF710, ABCD1, SNTG2, SLC6A17, DMTF1, TCF7, PAQR5, C1QL3, SLC25A6, MACROH2A1, DOP1B, MME, PPFIBP1, SNAP91, HP1BP3, RBM33, WDR70, RALA, CRHR2, HIKESHI, TNFRSF8, ADAM9, STOX1, BTG2, DAPK2, ACSBG2, FAM3D, SLC9A9, XAF1, ADH5, NEBL, NOL8, PCDHB15, AK4, MTUS1, ERICH3, SCARB2, IRF6, EPDR1, LY86, WHR1, LEKR1, ACTG1, VPS13A, MPDU1, NECTIN3, ADGRE1, MAP3K1, SOX15, MTUS2, MDN1, SFTPD, PDGFC, WWOX, NRP2, LIMS2, ARHGEF7, CBFA2T3, HAUS6, DENND1B, OSER1, PBDC1, LMO7, DACT3, BCAP29, PSME4, TBC1D1, MYADM, ZMYM5, HAPLN2, DNMT1, TRIM7, RPS6KA2, FHOD1, FBXW10B, AGO2, ZBTB33, SCML2, C16orf54, HOXB6, ZFP91, CENPP, ANP32B, ACOXL

Column: oncotarget-07-63166-s011.xlsx-Sheet1-GeneSymbol
Caption: In total, there were 20 circRNAs interacting with less than 5 miRNAs (range 1–4, **Supplementary Table S10**)
Genes (19): EIF2S2, KIF18B, TMEM259, ZNF646, DRC4, NT5C3B, SEC14L6, MTMR3, AXIN1, VIRMA, ST3GAL3, DUSP22, DNAJC6, GSPT1, BCLAF1, RAN, CPT1A, ZZEF1, ZNF559

Column: oncotarget-07-63166-s009.xls-up_degeneration_vs_normal-Unnamed_13
Caption: (2.45%, Supplementary Table S6), 3,082 LncRNAs (50.73%, Supplementary Table S7) and 636 circRNAs (10.47%, **Supplementary Table S8**)
Genes (302): STARD10, MPHOSPH8, FANCA, PTPN14, NVL, YEATS2, ZNF559, LDLR, MYO10, SYPL1, NECTIN3, ANXA2, EYA3, QRICH1, OGA, CUL4A, SRGAP1, ZFAND6, PCNX1, HAPSTR1, SETD2, UBA2, LMF2, SETDB1, NASP, ZC3H7A, INSR, TSEN2, TBCD, DLGAP1, CSRP1, FAM107B, FNBP4, NISCH, RDH11, PDSS1, RHBDD1, ANAPC7, EMC1, SOAT1, GNB1, DCLK2, KCNQ5, RNF10, SIRT7, RPS4X, LRCH3, UBAP2, DNAAF5, LHFPL2, CLEC17A, DGCR8, MAPKBP1, PIGB, FCHSD2, SANBR, LSM14A, OSBPL1A, CAMSAP1, MYO9B, EPS15, ITGB6, GAPDH, COL1A1, NSD2, ZNF512, SCUBE3, SLC1A5, MCUB, ZNF407, ANKRD27, SLC38A10, DRC4, PTPRA, PITPNA, FIP1L1, TMEM259, MARCHF6, SEC24A, PTPN13, CTNNBIP1, CLK2, PRKG1, RAN, PSEN2, G3BP1, SNRPN, IFNGR2, MAP4K1, ABCC1, SLC7A6, COPG1, SENP5, ZZEF1, NUP43, SND1, MYBL2, MINK1, SNAPC4, MAML3, SEC14L6, TMEM106B, CAPG, OSBPL9, OSBPL5, ACTR2, CERS6, TNPO1, AURKB, NARF, CACNG7, KIF18B, SKI, GPI, CSE1L, CARMIL1, PTK2, UBE2G1, SLC9D1, SLC35F2, STK40, PUS7, TFRC, BBS9, C6orf132, LRRK2, WDR7, BCLAF1, SLC25A15, SNX14, ZMIZ1, FAM169A, NBEA, METTL9, ETFRF1, CAP1, CREB5, IPCEF1, NPLOC4, SRSF5, TMX1, SLC33A1, MSI2, EIF4G3, BRCA1, PHF14, REPS1, ARID1B, GPBP1L1, ZFAT, EXT2, FOXK2, AXIN1, ATP2A2, CLN3, GTF2I, GPATCH2L, TJAP1, ASL, CPT1A, RAPGEF1, ELP2, DLG1, PTBP3, SFMBT1, MAST1, ALDH1L1, PLCG2, ZRANB1, RNF138, ZNF418, EIF2B3, NBAS, SLC39A10, ATF6, CRPPA, STRN, TBC1D4, LITAF, SMARCC1, DENND5B, FHIP2A, CREB3L2, WDR59, AACS, HERC4, GMDS, VWCE, NFATC2IP, CNN2, ANKRD42, PDS5B, RB1CC1, GSK3B, MARK2, TNKS, SPI1, PIGN, SPIDR, TRIM35, STRBP, ATRNL1, ABCC3, CELF1, RNFT2, BARD1, SNX5, BFAR, LRP5, LDAH, SFXN5, DEPDC1B, KAT6A, RALB, SLC35D4, NAGPA, RPL13, SLC22A23, RAB5IF, PLCB1, RERE, CNPY3, SLC1A4, NDRG3, MTO1, ADPGK, HEATR5A, BLNK, UBAC2, AARS1, AGO3, ST6GALNAC3, RBCK1, POPDC1, ECE1, ATG7, NFX1, SLC25A16, YPEL1, ACACB, SNX11, DENND1B, ZDHHC4, RNF217, KANSL1, TMEM245, DCUN1D4, SLC38A1, RPL23A, CPEB3, TRIM24, RABGGTA, UBE2F, KIF26B, TNRC6C, LRIG1, CARM1, PTDSS1, TBCK, DUSP22, NRDC, SUGP1, ATL2, MYCBP2, RPL7A, MARCHF1, SNTB2, VDAC3, CLTCL1, PARN, PPP1R12C, PREX1, WDPCP, FUT8, EIF3H, HAUS4, EXOC6, C2CD2, SMG6, DNA2, WDR37, RPL27A, TPRA1, AFF3, DHDDS, CRIM1, TM4SF19, SLC37A3, TMEM59, STIM1, RNF121, IPO7, ARHGEF10L, TSC2, BMP1, KLF13, EIF4A2, METTL15, SLC22A3, FRAS1, NRG1, CNTROB

Column: oncotarget-07-63166-s009.xls-down_degeneration_vs_normal-Unnamed_13
Caption: (2.45%, Supplementary Table S6), 3,082 LncRNAs (50.73%, Supplementary Table S7) and 636 circRNAs (10.47%, **Supplementary Table S8**)
Genes (252): STK40, BTBD9, NECTIN3, RPAP2, LDLR, SLC23A2, EXOC4, IFNGR2, MED1, NASP, MCOLN2, KIF18A, CAP1, RAB2A, TTLL5, GLG1, NCEH1, SIK3, AGAP1, ERCC2, MCU, PTPN4, PRKAR1B, PKNOX1, SFXN5, CLNS1A, PGLS, A2ML1, CSNK1E, DOCK1, LRCH3, CRIM1, UBL5, RSF1, AFF3, RNF13, GABRE, CSRNP2, ADAMTS14, GOLGA4, DENND1B, GCLM, DNAJB6, ANXA7, MTMR3, SPAG9, FAM120A, SUSD1, IFFO1, WAPL, LMO1, OGFOD3, FAF1, RNPEP, CERS5, SEMA4B, GLIS3, AOPEP, KAT7, PARD3B, RERE, RANBP1, ST3GAL3, FBF1, CTNNA2, PRDM5, ATE1, SAP130, UBE2D2, DCLK2, RBPMS, L3MBTL2, DPP8, TNPO2, PARP12, TTC7B, ABL2, GINS1, SLC30A7, ACSL3, HOOK3, AFG3L2, FCHO1, FLNB, BACH2, NPLOC4, ZNF652, DOCK5, GABPB1, LPXN, UQCC1, COG2, EIF2S2, RAD23B, VPS35L, RHOT1, SPPL3, HINFP, BUB1B, DNAJC6, ASAP1, UGGT2, ATG7, RBMS3, MTHFD1L, NUP155, RNF10, UTP4, NUP160, STIL, SCAF8, UNK, CAPRIN1, NLK, AKAP10, UBE3D, RARB, PICALM, ANO5, PIP5K1A, NRF1, CDIN1, PLCG2, PPM1D, TRPC1, POLR3C, PSAT1, WAC, ARL15, DNAH14, DDX6, C19orf18, SPG11, TAF15, CELSR1, ARHGEF12, SMARCC1, PDLIM5, FRYL, ASXL2, NUP107, BORCS8-MEF2B, HERC6, BMPR2, HM13, SEC24A, USP33, SLBP, TPST2, CRISPLD2, RELB, MOCOS, FIP1L1, LPP, CHFR, CSNK1G1, SFXN1, ZNF646, SPG21, CANX, FRAS1, GARIN1A, DYM, MRRF, BANP, RAB3GAP1, TBX18, ZP3, MTOR, KDM4B, RACK1, DNAAF9, THOC2, ALDH1A2, TNFRSF19, COQ2, TUBGCP5, FAM120B, SMURF2, LAPTM4B, PLEKHM1, QTGAL, POM121C, USP10, LIN52, USP45, NUP98, FANCA, PLEKHM3, SEPSECS, ARPC1B, FOXN3, RTN3, LGMN, DDX31, ADGRA3, GPHN, RAF1, HIVEP3, NT5C3B, RUSC2, GSPT1, WDFY3, SLC30A6, PARN, CD99L2, NEK9, VIRMA, STXBP5, SYTL3, TMEM209, DOCK11, PFKP, DCAF1, VDAC2, PEX6, MBNL3, SENP6, ITCH, NEURL4, SOX13, MTHFD2L, BSCL2, SCARB1, TRMT2B, FOXP1, TSC2, DPH7, VWA8, GLE1, ITGB8, SDF4, CLIP1, TNPO1, EBF1, NOL10, TCF7L2, POC5, GFPT1, OCRL, CCSER2, UPF2, DDX17, GRB10, SSH2, PPIL2, RAD54L2, HP1BP3, LRRC61, AP4M1, OTUD7A, ANKHD1

Column: oncotarget-07-63166-s006.xls-regression_vs_normal_up-Unnamed_6
Caption: As for differentially expressed RNAs, there were 2,208 mRNAs (36.35%, **Supplementary Table S5**)
Genes (2054): OSBPL1A, CCDC91, MSRB2, UBE2O, MIGA1, FGFRL1, CYB5D1, TPCN2, DIS3L, TNPO2, SEC14L4, SCIMP, ATP2C1, TUBB2A, GPBP1, GADD45GIP1, KDELR3, MRPL50, AIP, BCL2L2, NEK6, GALM, PMS2, CHI3L2, PALM2AKAP2, PDE4DIP, DEXI, TRIP11, MTSS2, BTF3L4, DIS3, FKBP6, MUS81, SAA1, CRMP1, USP20, LYNX1, CEBPD, IER5L, DBI, FAM167A, MCEE, PPM1K, SLC38A6, CCL3L1, DELE1, FGFR1, QRFP, GNAS, TMEM218, PTP4A3, ARL8A, ZNF638, EMP3, MAN2C1, SH2B1, DNAJC9, DEGS1, SPATA22, BCKDHB, ATP6V0B, MCM7, NBPF1, PPP2R2B, ZNF646, TNNT3, ZNHIT1, NUDT6, TCP11L2, NOTCH3, HSPA5, PURB, HTR2A, TNNC2, TRPV5, CHAT, BNIP3L, SPNS1, PDK4, TRMT112, PVALB, LAMB2, RAB37, TMEM198, CTSD, FAM117A, HJV, GJB6, RPS2, GOLT1B, NADK2, NSUN5, CAMK2N2, PRG4, CSTB, CEBPB, MAGEB4, ANKH, KIAA0232, MXRA8, TBPL1, OSGIN1, DICER1, RHOB, NUPR1, RAB20, TSPAN31, CCL5, MRPS26, PYCR2, RRAGA, DDOST, ASNSD1, FGF7, HK2, JAK2, AVL9, THUMPD1, PUSL1, NCDN, CCDC28A, PPP1R3G, ILKAP, CCDC8, FTSJ1, CTNNBL1, MIA2, MED8, PLOD3, BRD8, TBCEL, NDUFS7, GKN1, ZFTRAF1, FOXE3, SC5D, SSH1, ATP5IF1, DCAF4, HOMER3, HMGCR, RAMP3, ZNF394, KDELR1, DYRK4, CDC23, TMEM14A, TLR9, RPL27, NUBP2, MAVS, CYP26C1, RHOBTB3, ENO1, OCEL1, RARS2, PPP2R5C, CPNE7, BMP6, PTTG1IP, NDUFB4, UAP1, S100A4, GNB2, FUT4, LTBP1, SEMA7A, STEAP1, ZNF816, PNPLA2, DNER, NXT1, EIF2B3, COA1, OTUB1, MYLK, SMIM3, BMP1, GLT8D2, EEF1D, S1PR1, MYBBP1A, LGI1, TXNL4B, MT2A, GAPDH, TAX1BP1, ZNF404, PCDHGA7, MYO1B, DDX27, PEX39, ARRDC3, UBN1, BRD4, UBAC1, PLPP5, SNF8, ANGPTL4, CCDC183, SMCR8, C2orf80, CDC37L1, SLC25A37, GALNT18, ORC3, SYPL1, RUSC1, TNFAIP3, MAP2K5, RBM5, TMEM147, GLRX, SIGIRR, EFTUD2, TP53I3, LAPTM5, WASHC3, DFFA, DCN, H4C2, PRKAR1B, SPOUT1, TMEM106C, SDHA, HLA-F, PDLIM7, TRIR, TRADD, NR1H3, DGKZ, VAMP4, TADA2B, RBMX2, MASTL, RPS27, RAB6A, TFEB, H2AC11, SRP72, CDK9, CD68, C7orf57, RAET1G, PER3, LAMA2, SPG21, ZNF584, MAGIX, SLC25A36, TP73, SLFN12L, NDUFA7, LAMTOR1, SANBR, PSMB1, ORC4, TCEAL9, SLC39A14, GZMB, LARS1, PIGL, COL6A2, ZFX, PCBP3, ATP5F1C, SCRN2, PHYKPL, CAVIN1, KLHL36, SBNO2, UQCRC1, NXF3, RNF130, SSBP4, OTUD7B, NLN, PITHD1, ACO2, RBM38, PPBP, HES6, CCDC77, PRELID2, IDE, PODN, SUPT5H, KRTAP21-1, RNF26, KIF1B, HSD17B14, COL11A2, ING5, TGFBI, PRR5, SNX15, C8orf58, CIMAP1B, TMEM18, DCAF15, TMEM121B, SSR4, ZSCAN2, HYI, SELENBP1, CASP7, RAMAC, MACROH2A1, PDCD1, CSTPP1, CTF1, CASP8, AHDC1, THAP8, TIMP2, METTL23, AIG1, CRIP1, SLC5A3, LDLRAP1, EIF1, FARSB, CARD19, C22orf39, LZIC, PIGU, B3GNT7, HLA-DPA1, IFT81, ETFB, ACP7, THAP5, TRIM14, SULT1A1, SORT1, SLC50A1, PRICKLE3, GART, EPG5, NADSYN1, GP9, FIBP, BAMBI, B3GNT9, SRM, TMED3, DYNLT3, LGALS14, H4C5, PLPP2, WDR33, LRRC4B, DAD1, CAPG, SHMT2, MPRIP, GIMAP1, LSM4, FRAT2, GALNT11, MYL2, H4C13, H3C3, MFAP4, XBP1, SLC22A9, BCAS2, INCA1, KBTBD6, SNX11, TAF1C, SMARCD3, NXNL1, TBC1D14, SHC1, PKIG, RMND5B, RHOT2, ARL2BP, PGK1, SERP2, HSPBP1, PLPP1, CENPT, CHN1, MEIS3, TIMM10, ATXN7L3B, TWIST1, SLC7A2, DBNL, IQSEC3, AHCYL2, NT5C, ADGRG1, SOCS5, HRCT1, STEEP1, B3GALT4, RAD51B, NRXN2, ALOX15B, ZNF777, AHNAK, TNFAIP6, LAT, SRSF10, SCARA3, MRPL40, SRSF11, RPL36, TUSC3, ABI3BP, PTRH2, TMEM175, RPL7A, ARHGAP27, MDFIC, OS9, SH2B2, PHPT1, LFNG, CAMSAP3, GORASP1, SAMD1, UBE2G1, PCOLCE2, FLCN, POLR2K, EDA, NSA2, SLC52A1, ERCC3, SPO11, PRRX2, LRPAP1, MYO1C, BRK1, SMTNL2, CILP2, NOP10, H1-10, ALDH3A2, KRTCAP2, BTBD19, CIMAP1A, MALSU1, KCNH3, FAM180A, BAG6, MPZL2, RPS17, FAM229B, SLC36A2, PF4, SH3TC1, PILRA, PRDX5, TRIM34, RUSF1, WDR82, TGFB2, COL9A3, ST6GALNAC4, PPP1CA, WDR43, RCC1L, SEC22A, MAB21L4, ISG20, MPIG6B, SLC25A43, MED11, YBX1, CISH, MAPRE1, ITFG1, ZFYVE27, STRADB, CLTA, ANKRD1, MFGE8, EMILIN2, UBALD2, RAB5IF, ZNF644, FASTKD4, TOLLIP, THBS4, CDK2AP1, MTDH, HEYL, UBE2NL, FXYD5, RNASE2, ALDH3A1, CCR7, SFSWAP, OCIAD1, UNC50, CYP1B1, ZC3H12B, LBR, RPL23A, SLC6A18, JUN, HAX1, IGFBP4, KBTBD7, HLA-DRB5, RHBDD2, NKG7, IRF1, PRDX2, RASL12, FCSK, DEPP1, HCFC1R1, COX17, ELMO2, OR7A10, PRDX1, DOK1, PTGES, AUP1, P3H1, TSPAN1, LIPA, HEXB, C19orf53, IGIP, CHURC1, SOX11, PGF, S100A12, PAM, ARV1, CSMD3, FEZ1, H4C9, HNRNPF, TMUB2, PML, CPZ, GTF2H1, ANGPTL2, BCL2L10, NTRK2, LIMK2, AIF1, FGF1, NHERF1, MED31, SLC27A1, UBE2Q1, CYFIP2, SERTAD1, NQO2, FLOT2, QSOX1, IFIT1B, PRELP, EPB41, SOCS6, HSF1, HEPH, PHETA2, H4C6, POLG, CDC42, DCBLD1, CBX3, GMFG, EPB41L5, TBCA, CCDC74B, BACE2, NTHL1, TLE3, BLTP3B, FITM1, CAMK1D, H2BC11, FKBP7, RPS6, SAC3D1, ANKRD40, AMY2B, MED15, RPL13, GOLGA8A, DEFA3, PLSCR5, PRPF3, STMP1, MLLT1, GAA, SMUG1, CD247, KCNC4, CFDP1, WASHC5, SIRAL2, CRBN, DUSP28, RHD, PIM1, ERGIC1, PLD1, CYB5R1, GLRB, NPY5R, AMZ2, WBP1, SMAD2, AZU1, PTPRB, STARD8, LMAN1, NFIL3, EIF3CL, ABCF2, PLEKHN1, FKBP10, WSB1, MRPL52, ZFP36L2, ING2, CTSG, TCHP, OR6Y1, MAMDC4, BEND6, SLC3A2, CDC16, BAALC, MRPL55, RAB11B, H4C15, OGG1, CLEC16A, HBB, ARHGEF25, OSBPL9, SDHB, SDHD, RPN1, PLXND1, ZFP91, TNFSF14, GPR25, BAX, SH2D5, HBG2, ASAH1, CHTOP, ADIPOR1, PTPN5, EXOSC1, MAMSTR, CST2, ODC1, RAB6C, P2RY2, PRF1, CARF, GADD45B, NOC3L, PURA, PITPNM3, MYO5C, GGCX, JCHAIN, ZNF83, ATXN3, RRM2, IFI16, SPATA31A1, STX8, IRF5, RABGGTA, TMBIM4, CCDC9, CNMD, MYSM1, FAM24B, PEMT, HBD, RGS2, L3MBTL2, GSTM2, FSCN3, SUGT1, SPATA31C1, NEU4, MPC1, DENND10, KCTD12, DDX41, JUNB, CYP4F11, RIOX2, ELL2, CFHR4, RPLP1, SPOCK2, CAPZB, SCN5A, SH3BGRL3, JADE3, SLC47A2, LRP12, GNG2, BCL7C, SRPRB, SLC10A1, SERPINE2, SCEL, ZSWIM7, FBXO17, TIMP4, MRPS12, UBE2G2, LRRC8B, ARHGAP5, BCL9L, LMO4, CALCR, PMP22, RGPD8, APLN, SOCS3, SREK1IP1, DNAJC1, ATP6V1C2, ERP44, FAM20C, SVIL, AP3M2, ZNG1F, IFT27, PDE7A, NOSTRIN, SEC31A, NRBP1, DLGAP4, LGR6, CAMK2N1, RIOK2, ZBTB3, ST3GAL3, XPO4, RBM12B, CFD, MEIOB, SPARC, SGMS2, S100A8, MSI2, TSPAN32, ECM1, ACTA1, CYP11B1, CLDN15, DNMT3A, AGAP5, PTPRS, SOX5, DEK, KLF2, BOLA1, KAT8, MFSD11, NAGS, LYAR, JAML, CLN5, MRPL43, TSKU, HBA2, NSMCE1, ZNF451, UPP1, ZNF226, CKLF, CNRIP1, INTS3, TNNI3, TMBIM1, TSLIG3C, MAPK1, RAB3IL1, RABEPK, NDUFA8, H3C7, MBP, LY6H, EIF6, PPP3CA, METTL9, WDR20, DPF2, NDUFS3, BACE1, GAS1, C1orf50, B4GALT7, HMOX1, ERGIC3, HADH, OR2H2, CD44, VMA21, DEFB1, FAM234A, SERINC3, FAM241B, GPD2, POLR2G, UBE2B, SNCA, YIF1B, H3C1, ADORA1, ADAMTS13, MCRIP2, CCL3, TNNC1, PAPPA, THBS3, FLRT2, RNF19A, MTMR11, STAC2, STARD10, LAMTOR2, H3C13, PRR14, CLRN1, NOS1AP, KLK12, ZNF830, BLNK, GRM2, CD52, CCND2, LYPD5, HLA-DRB1, THAP7, SMIM7, PANK2, PRDX6, CELF6, CCDC97, PRKCI, CFLAR, LZTS2, F7, IARS1, ACOX1, H3C2, PIGB, TMEM39A, FAM204A, MINK1, HMGA1, ELL, MFAP5, SCARF2, FAM89A, AMIGO3, ENGASE, INSC, FAM8A1, AFTPH, EIF2B5, MGST3, RNF19B, TAF6, RNF166, ERO1A, MICA, SLC22A25, ZNF652, HEXA, SIVA1, CMTM7, H3C8, EIF2A, TCERG1, DUOX1, VILL, DCUN1D3, H2AC16, AP1G2, KIN, PFDN2, DDX46, PRKAB2, ZNF304, TGFB1, DDX19B, CPE, STK32A, ANAPC5, RABEP2, ARSA, VPS25, PPP1R35, RNF39, ELOC, VPS28, IDUA, POM121, ADORA3, TTPAL, CYP51A1, CIRBP, MRPL27, OSER1, EWSR1, BAG1, CFL2, HSBP1L1, BET1L, ANO6, MBIP, NETO1, SLCO5A1, RAB1B, DNAI4, FKBP2, NPRL2, SERPINH1, ZNF22, SCN1B, LSM14A, IQSEC1, PRKAR2B, PLEKHA6, OBSL1, ZCCHC3, GTF2B, CRELD1, TRAF3IP2, PIK3AP1, CLPTM1L, EVC, NCAN, RNASEK, SURF1, DOK3, SUV39H1, SPON2, DLX4, MACO1, SLC29A3, DDX17, PAX1, CKM, BTBD2, CCNO, KLF9, ZNF347, H2AC13, ZCRB1, GYPC, NRP2, RAB21, NUCB2, MRPL12, MRO, MRPL23, TSPYL2, ACVR1B, LRRC59, DNPH1, SLC12A5, EXD1, MAG, NUDT16, NCOA4, PPIB, POLR2C, FRRS1L, NME3, TPST2, SFXN5, DEFB135, VDAC2, PCDHB4, IRX3, LTBP2, GALNT1, ACTG2, YKT6, ORC5, CYTH3, ZNF721, REX1BD, CDCA4, TGFBR2, NFYC, FSTL5, H4C12, SNRNP27, ZNF189, RFFL, ZSCAN18, MS4A12, RDX, HEXIM2, MFN2, CAVIN3, PPIL1, PITPNA, CANT1, SPHK1, CKS2, KRTAP10-10, FHOD1, APOBR, ECE2, CPT1B, VEGFC, ESR1, ASIC3, PDSS2, DUSP18, ERCC1, DNLZ, RNF149, XPOT, COPZ2, INTS6, BAK1, SNRPA1, RGS11, MPI, PPP1R14C, CD99, ADAM28, ARSD, SELPLG, MYG1, LMNB2, SSB, TAF5L, LOXL3, FTH1, ATRN, PSMG2, PHB2, KCNIP2, HOXC4, YWHAE, CLNS1A, SIGMAR1, RTL8C, ELF2, MKNK2, CDV3, NDUFAF1, GNG4, TRIP4, BAIAP2, AHNAK2, CCDC93, DPP9, PKHD1, AHSP, RPL22, PPFIBP1, TBC1D2, DIXDC1, COPRS, MBD4, COL1A2, EMC7, ATF4, PLCXD3, MVD, BTG2, SF1, METTL26, PABIR2, INHBA, SERPING1, COA5, PCK2, LTBP4, BOLA3, COPZ1, CMTM5, URM1, TSPAN2, SFRP5, PSPN, CRTC2, PRDX4, GAL3ST1, SCX, SLC5A10, ZNF33A, RIN3, CTSL, HDDC3, SLC9A6, ZNF772, MYD88, CIC, ACAN, MAP1A, DYNLL1, PHLDA3, KATNAL1, GOSR2, CHRNA10, PCID2, CREB3L4, ABCB11, ATF5, LSM12, IDH3G, CUTC, LMBRD1, ATP6V1B1, HSPA2, MRPL36, OTOP3, CPNE1, SEC61G, SCARB2, PCOLCE, TINF2, MLEC, SLC26A6, CFAP300, TMEM128, LRRC23, ATRAID, NXPH4, SIRT5, CALCOCO2, HPN, ATPAF1, DARS1, ESD, MEN1, SLC10A3, PPDPF, SERPINB6, XCR1, STARD3, GABRA5, PCBP2, CFAP36, PLPP3, COA6, SLC34A1, ZBTB34, MBNL3, CA1, KCNN2, SAMD4B, TOM1, NR4A1, C1orf21, ERAS, ST6GALNAC1, CHPT1, H2AC19, CRLF1, NDUFB8, PIGQ, H2AX, KIF24, HDAC3, ICAM3, MYCL, RASD2, NT5DC2, SEC61A2, H2AZ2, LEPR, TMEM190, KIR3DL2, ANAPC11, RCAN1, CES2, PSMG3, MOSPD3, ACVR1C, CATSPER2, USP27X, CNOT7, CEBPG, SLN, KCNK6, PMM1, NDUFB6, IDI1, CCNI, ACE, IGLL5, PTPRN2, CCDC24, ISCA1, BRWD1, CLDN19, MEF2D, OXA1L, MMP3, MRPL11, ACBD6, AEBP1, H3C12, ITGBL1, SGK3, GMPR, LYPLAL1, RELL1, DPF1, KLHL5, IFT122, EED, SLC38A10, TIMM29, SPIRE1, FCN2, ARRB2, KRT13, SENP2, PSMC2, HFE, COL13A1, TGIF1, CDC26, HR, PABPN1, ATP2C2, PRKCZ, AMPD3, ZFP36, GLIS2, CCDC50, RER1, MLPH, MS4A6A, ECH1, FAM162A, DCAKD, MATK, TUBB2B, ARL2, MTIF3, NRBF2, MRPS14, PDE4B, FUT3, NRG3, CPVL, TARP, WHRN, EIF3C, RTEL1, RHPN1, MT1X, IFRD2, ULK2, STX7, FST, RPL19, OMA1, ZNF275, EXTL2, MANBA, ID2, LCAT, BACC1, HNRNPLL, USP40, CLIP3, ITGB1BP1, STX5, H3C11, LARP1, TP53RK, ACOT13, RUFY1, SLC35F6, SLC35A2, GPX3, CSF2RA, CYP2D6, ARTN, MAP3K11, CALM3, POFUT4, MDH1B, ACTG1, TOB1, RBM20, ABHD11, ZNF24, SLC24A3, NDUFA6, ST6GALNAC2, BCCIP, TPM1, ZNF234, SFPQ, ZNF787, ZNF503, ZNF624, NRP1, BTRC, RSPO3, MOAP1, TMEM91, NSD2, RAB3IP, PBX2, ODAD3, SLC66A1, PKM, E2F1, EMILIN1, EXOG, ITGA11, NEFH, DST, ZXDC, CP, NBPF14, PDCD7, GPKOW, IBA57, CZIB, CYSRT1, SOX6, NUDT5, NSG2, PPM1A, KMT2E, CYTH2, H2AC15, CLDN14, COXFA4L2, TSC22D3, FBXL7, EBF2, MMP28, HBA1, SLC37A4, MIDEAS, FOXF1, GAS6, ERI2, WDSUB1, HAGH, EEF1G, H4C11, ZNF383, METTL17, ASNS, NFKB2, HSP90AA1, PIK3R4, HLA-DRA, RPL31, NDUFS4, SULF2, EXTL1, SENP6, ZBTB17, CSRNP1, COLGALT1, PTGS1, CDHR5, COPE, FXYD6, MRPL46, DUS3L, CHST6, PKN1, CDH18, AKR1C1, NKX3-1, KCNG1, DYNC1LI1, H1-1, MAFB, TPM2, MPLKIP, GLIPR2, NANOS2, GTF2A2, F8A1, IFT20, SYNPO, RP9, COL11A1, SNW1, TRPV1, SH2B3, ZNF879, WDR41, HSPA1B, RGS16, IRF9, DCTN3, SARAF, PHF10, HAUS7, COMT, SYT2, CAMP, POLR2J2, SCARB1, H4C4, EXOSC5, RPS15A, CHST14, ZNF853, PGAP3, SDF4, WASF2, NIT1, ATF7IP, SNRPB, RPL41, H2AC7, DPAGT1, SORBS3, ANO10, IGLL1, DLX6, LAMA4, H3C6, COL2A1, VPS52, TRA2B, AKIRIN2, SNX6, HHIPL1, CEP170B, GMCL1, KMT5B, TFR2, C12orf57, TAF9, ZNF607, CLCN2, FAM50B, GTPBP6, ZNF268, MARK3, CWC22, ZBTB14, THADA, COXFA4, KTI12, R3HDM4, OR52L1, CACNG5, ERP29, MAP3K6, ALDH16A1, EFNA3, NMRK2, FHL3, SHOX2, LGALS3, RNF214, NT5E, TXNRD1, C1RL, RGCC, LDHA, DALRD3, HEMGN, H2AC21, UPF2, EIF1B, EEF1B2, LPAR4, RPS16, NPC2, FAM110C, SERPINA3, FPR1, RASAL3, FNDC1, ARAF, TERF1, RRAGC, FHIP2B, SCG5, GLTP, SERPINA1, ERLEC1, CAMK2G, ARPC5L, IVNS1ABP, MAGED1, COQ5, CHI3L1, PUF60, PLOD1, LRTOMT, HNRNPH1, GPX1, SNAP47, MARVELD1, GOLGA8B, BRI3, ZNF596, GSTM1, ERI3, FN1, SELENOK, FBXO2, SPEG, OFD1, KLHDC2, NFU1, WWP2, NDUFAF3, CALN1, LYSMD3, TRIM74, RPS29, WDR5, SRSF5, FRMD8, INPP5A, VKORC1, RPL34, FLRT3, CETN2, PMVK, NAA38, C11orf21, HRH1, SNRNP70, ATG4A, VTI1B, TSR3, SLC35H1, SNAI1, CCDC90B, CTU2, ADH5, RAB4A, TXN2, PCDHGA12, TENT5C, MAJIN, SLC35E1, PKD1, COMMD6, TIMM8B, RASSF7, GABARAPL2, BUD31, P4HA1, SF3B2, PTPN12, LSM5, COL9A2, DNASE2B, LAMB3, SQSTM1, RAI2, GRWD1, NCOR1, FMOD, PIP4K2A, ARMCX6, PPP1R12C, MAP3K20, TOP1, SLC2A3, COPA, METRNL, FKBP1B, UFD1, IGSF8, SRGAP2, KLF4, BDH1, AKR7L, KLHL21, FHL1, VEGFA, KLC2, KREMEN1, ANAPC1, KDELR2, CHPF, GYG1, TMEM167A, GSX2, POLRMT, FABP3, HBQ1, MAN2B2, ITFG2, SHC4, SLC25A25, CARD14, SNX17, REPIN1, FAM43A, ZNF337, SH2D4A, H2BC15, MYL3, SLC28A2, DGKA, SMAD3, MSRB1, S100A1, STOML1, AGTRAP, LOX, MGRN1, CSF3R, SSTR5, SIAH1, B3GAT1, KRT18, FKBP8, AK1, SH2D2A, PSMB9, SLC1A5, SKP2, FERMT2, HTR3A, RIDA, NOL3, DGUOK, EXOSC10, COL8A2, KLC1, ZC3H7A, CD63, PIWIL4, GUSB, EIF4A2, FSTL3, CITED2, IDH3B, ZNF260, SMOC1, TREM1, SCRG1, IFITM3, CD74, MTUS1, C5orf15, ACSL6, SNX1, H2AC6, SPG7, ANKHD1, NBR1, ALAD, TSPAN5, PIN1, ITPKA, COX7C, CCL3L3, MS4A14, PTGER2, SLAMF9, GPR146, MEPCE, LANCL1, PPP4R3B, DTL, ZNF302, CSNK1A1, PHF21A, DNAJC4, CD209, MX1, RASA4, RPAIN, PCF11, RAB31, H3C4, PCGF1, UBXN11, ZNF415, DPT, TRAK2, TSC22D2, SLC16A3, PRMT2, PDE4A, DRAP1, ING1, ANGPTL6, COPG1, RAC2, AGPAT2, PIGY, STIM2, CFAP20, PINK1, ENO2, MEF2B, LSP1, MCL1, GLUD2, MYH7, CALM2, CIBAR1, RO60, KCNJ2, RAPH1, FUNDC2, DPP10, ZNF14, TMEM45A, ADCY7, IFNLR1, SNX8, FLOT1, TRIB3, TMEM14C, BARX1, UBL4A, KLF6, BLOC1S1, EMC2, BSDC1, SFXN4, IL16, TRPV4, EGFR, LY96, S100A9, FOS, MRPL42, EDAR, TIMP1, ACRV1, SRPX2, CPSF6, FAF1, SLC41A3, PGAM2, CYTH1, SPAG4, ADGRF1, EIF4G1, HNRNPDL, SERP1, H2BC14, TUT4, TMEM167B, MYH2, RENBP, PUS1, TIPE1, SLC44A1, CNR1, CAMTA1, ZNF84, PPP1CB, PHAX, ARL3, KDM6B, CYP26B1, IL18BP, NDUFAB1, ACACA, SRRM2, ZNF521, FADS1, CD79A, TEAD4, CAMKK1, COMMD3, RNF126, TRAPPC1, FAM219A, CD81, TRAPPC12, SLC26A1, TSPAN9, TLNRD1, BLOC1S3, EMC10, AP2S1, LRRC40, SLC2A6, GMFB, WDR81, NMRK1, COXFA4L3, LMAN2, TESC, TBXT, RPL15, RPL18, MGAT1, SFT2D3, LUM, SQOR, PIMREG, PCBP4, LRP1, PLPP6, VGLL2, ATP5MC1, H1-0, SLBP, CISD2, IER2, FOXO1, PPP1R7, AGPAT3, SLC5A1, COMP, ELOF1, PLXNB3, SEMA6C, HNRNPA0, SUSD3, RABAC1, CDC42EP5, TSHZ3, CCR9, INTU, SCO2, NOX4, GABARAP, EIF4A3, LTA, TECRL, AFF4, SERPINA5, LYRM1, TIMM44, NAT8, AOPEP, PDF, IPO5, SNX20, SEC22C, SLC25A4, LSM1, CTSF, KDSR, PDHA1, PPP2R1A, KIR2DL3, ITM2C, ARMCX1, ABCB6, HMBOX1, EGFL8, MRPL54, NFX1, CPQ, LPP, PLXDC2, SCAF1, KLK3, POMZP3, CPXCR1, ARHGAP33, RPS25, PAM16, MEF2C, UBE2R2, EFS, SLC35B2, HLA-DPB1, UBE2I, ING3, DMWD, ZNF254, STBD1, HTRA1, SYK, BOD1, TMEM250, SPATA2, SLC22A1, PTCH1, DPH5, NME2, PPP2R3C, U2AF1L4, RPS19, TUB, PCBP1, PLXNB1, RIOK3, CLTB, TSPO, KIFC3, MSANTD3, TMEM59, CHST12, SDHAF2, NFE2L1, IFT43, CAST, HAUS4, GYG2, RAPSN, ARHGEF9, DSEL, CILK1, CLEC3B, CYB5A, TDP2, RABL2A, RBM15B, ZNF7, H1-3, OARD1, LCMT2, BBC3, COL4A6, RYR1, MGP, ANPEP, NLGN2, STK4, H2AC4, DYNLRB1, SNRPD2, GPM6A, AMPH, MMGT1, GREM1, IFI30, KIF9, PRM2, MKRN1, EGF, SLC75A1, PPIH, OSTF1, LRRC15, URGCP, IFT172, ANAPC10, CYP4F8, UQCRFS1, ERBB2, PDGFRL, N4BP2L2, COL27A1, PFDN5, ANKRD9, GATAD1, FBXO7, PLCH2, ANAPC16, H2BC3, AAMDC, DPY30, ARSI, SVBP, ZFAND2B, ATP2A2, ZCCHC24, FBH1, SAE1, SESN2, TM4SF19, CDK4, MAP4, CST3, PGGHG, CHCHD7, H2BC12, ZNF764, EIF3I, RTL8A, PCYOX1L, FXYD1, RIPOR3, ANG, RECQL, KRT16, HSPA1A, POSTN, CA9, VCL, ENOSF1, H3C15, TC2N, SPCS1, DNAJC19, C1orf122, CRTAP, SKP1, ANKRD37, AAR2, CACNG6, RAB28, CAV1, NUDT22, DCK, RIC8A, TSPYL5, DGKQ, PDK3, AMY1C, RNF138, RASL10A, POLR2B, C1orf210, ZNF251, RNF11, PPIG, CLK1, CAPS, ITGAM, SAT2, MAGEA6, GGNBP2, HNRNPH3, PAFAH1B3, PDPN, DOK2, NRN1, TTC9C, DBP, NFIC, PANX2, VPS54, CHSY1, CNIH4, GPHN, NTRK1, CYTH4, FICD, IRAK2, MAPKAP1, GTF2A1, SLC2A11, TYW1B, PSD3
